Paper: PMC7725282
Source: Rummagene, which extracts columns of genes from supplementary tables. Genes are given as human symbols even where the study used another organism, and not in the table's order.

Column: v1.xml-Table_3-Genetic_element_of_interest
Genes (6): DHODH GSK3B CDKN1B NDRG4 ATP6V1A EPHX2
